Paper: PMC13595908
Gene lists read by software from the paper's tables and supplementary files (Rummagene). Names were converted to human gene symbols, whatever the organism studied; row order is not kept.

Column: v1.xml-1-fragment
Genes (6): ATP5PF F2 F3 F5 F7 F8
